Paper: PMC5354777
Source: Rummagene, which extracts columns of genes from supplementary tables. Genes are given as human symbols even where the study used another organism, and not in the table's order.

Column: oncotarget-08-9868.nxml--Symbol
Caption: key mitochondrial proteins and glycolytic enzymes. These results are summarized in Tables 1 and **2**  Proteomics: Key Molecules Up-regulated in hTERT-GFP(+) SKOV3 Ovarian Cancer Cells Isolated by FACSMitochondrial-related proteinsMRPL15SLC25A10DUTVDAC2COX5AMT-CO2PRKDCSHMT2HSPD1FECHATP5BSOD2YARS2DLSTTUFMALDH1B1PMPCACSMTCH2ECI1AK2SDHAHSPA9ACO2IDH3AGlycolysis and PPPLDHAL6BPGK2ENO3PKLRENO2HK1LDHBGlycogen-relatedPYGB
Genes (33): ACO2, AK2, ALDH1B1, ATP5F1B, COX5A, CS, DLST, DUT, ECI1, ENO2, ENO3, FECH, HK1, HSPA9, HSPD1, IDH3A, LDHAL6B, LDHB, MRPL15, MT-CO2, MTCH2, PGK2, PKLR, PMPCA, PRKDC, PYGB, SDHA, SHMT2, SLC25A10, SOD2, TUFM, VDAC2, YARS2
